Paper: PMC12158066
Source: Rummagene, which extracts columns of genes from supplementary tables. Genes are given as human symbols even where the study used another organism, and not in the table's order.

Column: nutrients-17-01841.nxml-Table_3-Myokine_pg_mL
Genes (6): BDNF, FGF21, IL6, FABP3, IL15, LIF
